Paper: PMC6944996
Source: Rummagene, which extracts columns of genes from supplementary tables. Genes are given as human symbols even where the study used another organism, and not in the table's order.

Column: ns-1836272-136.nxml--Cervical_vertebra
Caption: the lamina is increasing from C3 (20.26 mm) to C7 (22.80 mm) cervical vertebrae (**Table 3**)  Parameters of lamina in mmRightC3C4C5C6C7
Genes (5): C7 C3 C4A C6 C5
